Source: Rummagene, which extracts columns of genes from supplementary tables. Genes are given as human symbols even where the study used another organism, and not in the table's order.

Genes (8): CTSB CYP4V2 GMDS PCSK5 RAD50 SKP1 SMPD1 STAR
Column: nihms-1983351.nxml-Table_2-Human_homolog

Genes (20): ATOH1 B4GAT1 CILP2 COL21A1 COL6A5 COPB2 CREBBP CYP4V2 EHHADH EIF4A1 ESRRA GCNT3 GMDS JAG1 KCTD10 LEF1 LIPF MARK3 MOCS1 VCAN
Column: NIHMS1983351-supplement-5.xlsx-L2_tauTDP43vsWT-Human_Homolog

Genes (46): ABCG2 ACOT9 ACOX1 ANP32A BAAT CAV1 CES1 COL21A1 COL6A2 COL9A1 CRYL1 CST1 CTSE CTSW CYP2A6 CYP2D7 CYP3A7 EHHADH GCSH GDA GMDS H2AC8 H2BC5 H4C9 INSM1 MOCS1 MSRA MTG2 OTOL1 PGC PLB1 PON1 REG1A SAP18 SAXO1 SCD SHH SLC29A1 SOD2 STAR TRIM71 TRPM1 TUBB3 UGT2B4 UGT3A1 VIPAS39
Column: NIHMS1983351-supplement-5.xlsx-L4_tauTDP43vsWT-Human_Homolog

Genes (6): CYP4V2 GMDS RAD50 SKP1 SMPD1 STAR
Column: NIHMS1983351-supplement-5.xlsx-L4tauTDP43vstau-Human_Homolog

Paper: PMC11059213
